Paper: PMC8467216
Gene lists read by software from the paper's tables and supplementary files (Rummagene). Names were converted to human gene symbols, whatever the organism studied; row order is not kept.

Column: animals-11-02647.nxml--Gene
Caption: Primer sequences were extracted from published literature or were developed in NCBI Primer BLAST (**Table 1**)  Primer information for qRT-PCR genesPGC-1α *PPARαPPARdAMPKαAMPKβAMPKγNRF1NRF2αTFAMTFB1MTFB2MSIRT3SOD2GPx1CATRPS9RPS18GAPDH
Genes (11): CAT, GAPDH, NRF1, PPARA, RPS18, RPS9, SIRT3, SOD2, TFAM, TFB1M, TFB2M
